Paper: PMC9039781
Gene lists read by software from the paper's tables and supplementary files (Rummagene). Names were converted to human gene symbols, whatever the organism studied; row order is not kept.

Column: 2587120.f1.txt--Table
Caption: Table S1: gene symbols of the 48 nutrient stress-sensitive genes  Click here for additional data file
Genes (48): GFPT1 TUBE1 POLE2 RIOK3 GINS2 HSPA13 CDCA2 SPC25 MIA2 TYMS SOS2 HELLS E2F8 TES PPP1R15A SESN2 GOLGB1 DDIT3 SKP2 UNC5B LARP6 TMPO MCM4 TNFRSF10B ERCC6L DNAJB9 WIPI1 SEL1L ATF3 FHL2 MKI67 HBEGF GRB10 CHAC1 YPEL5 TRIM25 MCM10 FKBP14 HERPUD1 MCM6 CDKN3 ATXN1 DSCC1 ERRFI1 MCM5 ERN1 CCNF MAFF
